Gene lists read by software from the paper's tables and supplementary files (Rummagene). Names were converted to human gene symbols, whatever the organism studied; row order is not kept.

Genes (5): POLR2C, POLR2I, POLR2A, POLR2G, POLR2B
Column: NIHMS1887299-supplement-1.pdf-1-INTS3_INTS5_INTS4
Caption: pairs up with INTS10, as both proteins boast near-identical normalized intensities (Figures 1A, 1B, **S1A**)

Paper: PMC10312363
